Source: Rummagene, which extracts columns of genes from supplementary tables. Genes are given as human symbols even where the study used another organism, and not in the table's order.

Genes (11): CD38, CXCL11, CXCL13, CXCL9, GBP1, ISG20, PSMB9, STAT1, TAP1, UBD, WARS1
Column: fmolb-08-619027.nxml--Gene
Caption: < 0.05 for the remaining six genes: CD38, CXCL9, TAP1, WARS, ISG20, and UBD (**Table 3**)  The correlation between prognosis-related DEGs and immune cell infiltrationpartial.corCXCL11TAP1PSMB9CXCL9UBDCD38GBP1CXCL13WARSISG20STAT1

Paper: PMC8497788
